Paper: PMC10113217
Gene lists read by software from the paper's tables and supplementary files (Rummagene). Names were converted to human gene symbols, whatever the organism studied; row order is not kept.

Column: 41598_2023_33557_MOESM1_ESM.xlsx-co-expression-Table_S1_Co-expression_relationship_between_cuproptosis-related_genes_and_lncRNAs
Caption: and lncRNAs, a total of 1410 potential CRLs were obtained (Fig. 3A, Supplementary Table **S1**)  Supplementary Table S1
Genes (8): CDKN2A, DLD, FDX1, GLS, LIAS, LIPT1, MTF1, PDHA1
